Paper: PMC7705415
Source: Rummagene, which extracts columns of genes from supplementary tables. Genes are given as human symbols even where the study used another organism, and not in the table's order.

Column: 41431_2020_Article_740.nxml--Germline_and_Somatic_Findings_in_1849_Patients_Genes_with_no_germline_findings_are_not_listed
Caption: GenesBRCA1/2ATMMLH1, MSH2, MSH6, PMS2CHEK2PALB2BRIP1TP53RETBAP1CDKN2ANF1SDHAFHNBNCDH1RAD51COthers
Genes (14): ATM, BAP1, BRIP1, CDH1, CDKN2A, CHEK2, FH, NBN, NF1, PALB2, RAD51C, RET, SDHA, TP53
